Paper: PMC12485888
Gene lists read by software from the paper's tables and supplementary files (Rummagene). Names were converted to human gene symbols, whatever the organism studied; row order is not kept.

Column: CAS-116-2831.nxml-TABLE_1-Genes_name
Genes (15): ALOX15 AXL CDC25A CDK1 CDKN1A EGFR EIF4EBP1 ERBB2 GPX4 HMOX1 MET RPS6 SAT1 SAT2 SMAD3
